Paper: PMC9900141
Source: Rummagene, which extracts columns of genes from supplementary tables. Genes are given as human symbols even where the study used another organism, and not in the table's order.

Column: Table1.XLSX-full_table_2-external_gene_name
Caption: Click here for additional data file
Genes (38): VPS16 PTPRQ PTPN13 PTPRF PTPRU PTPN18 PTPRE PTPN3 PTPRA PTPN6 PTPN4 PTPRZ1 PTPRR PTPRK PTPRN PTPN5 PTPN7 PTPN21 PTPN23 PTPN22 PTPN14 PTPRN2 PTPN2 PSMF1 PTPRM PTPRS PTPN20 PTPRC PTPN12 PTPN1 PTPRD PTPRH PTPRB PTPN9 PTPRG PTPRJ PTPRO PTPRT

Column: Table1.XLSX-Suppl_Table_1-Gene
Caption: Click here for additional data file
Genes (37): PTPN12 PTPN3 PTPRZ1 PTPRE PTPN18 PTPN4 PTPN14 PTPRM PTPN2 PTPN5 PTPRA PTPN13 PTPN22 PTPRC PTPN1 PTPN20 PTPRF PTPRJ PTPRK PTPRD PTPRO PTPN11 PTPRR PTPRT PTPN9 PTPRQ PTPN7 PTPRN2 PTPRU PTPRN PTPRB PTPRG PTPN23 PTPN21 PTPRH PTPRS PTPN6
